Paper: PMC5851431
Gene lists read by software from the paper's tables and supplementary files (Rummagene). Names were converted to human gene symbols, whatever the organism studied; row order is not kept.

Column: 41387_2017_Article_9.nxml--Genes
Caption: control. The sequences of the primers used in this study are listed in Table **1**  Primers used for the analysis of mRNA expression by real-time RT-PCRACOX1LCADACSL1CSSIRT1SIRT3COIVTFAMMTCO1UCP2UCP3PGC1αPPAR-δβ-actin
Genes (9): TFAM, CS, ACSL1, UCP3, MT-CO1, ACOX1, SIRT3, SIRT1, UCP2
